Paper: PMC3586943 (part 1 of 2)
Gene lists read by software from the paper's tables and supplementary files (Rummagene). Names were converted to human gene symbols, whatever the organism studied; row order is not kept.

Column: mmc4.xls-GeSet1_HGNC-GPB-D-11-83R1
Caption: Supplementary Table S6Occurrence frequency of each human ageing-related gene in the 28 tumor-related gene sets (separate Excel file)
Genes (260): GCLC, PTGS2, GSK3B, FOXM1, GSS, HMGB2, AR, GSTP1, APP, FOS, PCMT1, HRAS, CREBBP, RB1, BLM, BUB3, POLG, EEF2, TNF, RECQL4, UCP3, IGFBP3, VCP, ARHGAP1, NFKB2, BUB1B, MAPT, BSCL2, PRKCD, PCNA, HOXB7, PML, PARP1, MDM2, GHRH, HIF1A, ATF2, IL2, FOXO1, CSNK1E, POU1F1, E2F1, XRCC5, TOP2A, NRG1, MXD1, PAPPA, AKT1, JAK2, APOC3, GHRHR, MAPK9, ELN, CDKN2A, RAD52, FAS, CREB1, ESR1, COQ7, CCNA2, ERCC1, RET, IL7R, JUND, CLU, ERCC6, TCF3, IGF1, DDIT3, PON1, SUMO1, NBN, EFEMP1, RAE1, TAF1, CAT, PTK2B, A2M, PTPN11, PIK3R1, LEPR, NFKB1, MAPK3, HTT, HSPA9, PPM1D, HELLS, VEGFA, HDAC1, MAP3K5, NGF, MED1, MXI1, HSF1, CLOCK, MTOR, SST, S100B, NR3C1, EP300, TP63, LRP2, GSR, MAPK14, SP1, TOP3B, PSEN1, PPARGC1A, BRCA2, RPA1, AGPAT2, PRDX1, POLA1, PRKDC, PCK1, EGFR, ERCC4, HSPA1A, SDHC, WRN, PLCG2, TFAP2A, IL2RG, MAPK8, MLH1, HMGB1, INSR, SOD2, PTPN1, HOXC4, PROP1, YWHAZ, POLB, APTX, MYC, EGR1, ERCC5, UCHL1, IRS1, APOE, CCN2, TERF1, TGFB1, ERBB2, PTK2, EEF1A1, ATR, CDK1, FEN1, NCOR1, PPARA, STUB1, ZMPSTE24, STAT5A, TP53, SIRT6, SSTR3, KL, PMCH, SIRT1, ABL1, UCP1, PEX5, CTNNB1, LEP, HIC1, FOXO3, SNCG, IL7, AIFM1, H2AX, BMI1, BAX, STAT5B, TXN, PPP1CA, DLL3, GSTA4, HDAC3, SIN3A, CEBPA, IL6, RFC4, HSPD1, GRB2, NFKBIA, PDGFB, RGN, XPA, HBP1, IGF2, NOG, LMNB1, BRCA1, GH1, HDAC2, ERCC3, HSP90AA1, BMAL1, FOXO4, PDPK1, TERF2, SOD1, GCLM, EPOR, POLD1, DBN1, PIN1, GPX4, ATM, LMNA, INS, HSPA1B, FLT1, IGF1R, TFDP1, UCP2, FGFR1, FGF23, APEX1, HSPA8, STAT3, PDGFRB, IRS2, ATP5PO, ERCC2, RAD51, HESX1, TBP, PTEN, GTF2H2, SHC1, PIK3CB, XRCC6, ADCY5, EMD, TOP1, TOP2B, CEBPB, MAX, CACNA1A, GHR, MT-CO1, BDNF, TERT, GPX1, UBE2I, STK11, MSRA, JUN, CHEK2, RELA, NGFR, EGF, UBB, CDC42, PLAU, ERCC8, BCL2, PRKCA

Column: mmc4.xls-GeSet1_HGNC-Unnamed_8
Caption: Supplementary Table S6Occurrence frequency of each human ageing-related gene in the 28 tumor-related gene sets (separate Excel file)
Genes (68): HTR2A, SLC9A2, CTSB, KIF13B, ZCCHC24, PRKCB, PGK1, H2AZ2, COX7C, RPL3, ECSIT, RHOBTB3, ABI2, GDA, TPM3, GRHPR, AHNAK, ANP32B, TIMM17A, GATM, RPS27L, EHBP1L1, ARHGDIB, ANK2, VCAN, GYG1, CLDN8, SKIC8, FOXO1, CYRIA, MMP7, CRH, GOT2, PHYH, TP63, MPHOSPH8, ZEB2, NEBL, NNMT, TPBG, SFPQ, ZFP36, FOS, PTGER3, LAMP1, YWHAZ, CA4, SLC4A4, CSF1R, WNK1, APOD, NUDT4, KLHDC3, CACNB2, BTN3A3, TMT1A, FGF1, MPC1, GRN, HSPA8, CEP350, ATXN7L3B, FDFT1, NAP1L1, FKBP1A, HPGD, FEZ2, FN1

Column: mmc1.xls-AllGenes-GPB-D-11-83R1
Caption: Supplementary Table S1Human ageing-related genes identified in each of the 10 relevant publications (separate Excel file)
Genes (414): S1PR1, GNG12, TPBG, FOXG1, LITAF, MBNL2, INPP4A, PITPNB, GSN, SERPINH1, SH3GLB1, MRPS12, LEPROT, SCP2, VWF, NFKBIA, UROS, NIPBL, EFS, MYO10, FADS1, TMEM47, DYNC1I1, ECM2, ZEB2, ANK2, PLXNB1, DDX3X, INSR, PECAM1, KLC1, PLEKHB2, SLC1A1, UBR5, CYRIA, TXNIP, FYN, LRIG1, GREB1, MAL, WIPI1, FRYL, PRDX6, CNTN1, TNNT1, AMOT, PIK3C2A, CHGB, NKX2-2, MAOA, GIPC1, TGOLN2, GPC5, SMARCA2, STOM, RAD23A, VIM, VAMP1, HSPA8, CEBPD, PLPP1, RDX, RGS4, DHRS3, HP, EYA1, MLC1, TAX1BP3, AMOTL2, CFHR1, CD302, MYL12A, FKBP1A, ALDH4A1, GJA1, S100B, NEBL, SLC4A4, SELENOP, CLIC2, HSPA2, MT1G, ADGRA3, QKI, HNRNPH3, PRKCG, HTRA1, ITPKB, CPNE3, ADIRF, DUSP3, GPR137B, TSPYL2, CBX5, PIP4K2A, ATP6V1A, PDE4D, MEGF8, GFRA2, CAV1, TAGLN3, DNM1L, EP400, STK3, PEX1, ASCL1, RAB5A, RASSF2, TOR1AIP1, SDC2, RHOBTB3, ATP6V1H, SMC5, UBE2S, MRPL28, ACSBG1, GNE, NXT2, PLP1, RNASE1, RASGRF1, PDE4DIP, THY1, AGT, RAB1A, MTRR, NUPR1, FGF2, CYP1B1, PPP3R1, BAZ2B, EFHD1, PTPN13, HSD17B6, ITGB1, RAB6A, TNFRSF11B, CREB3L2, LPIN1, MAP3K5, KLHDC3, IFI16, WNK1, AFF1, ANXA3, ELAVL2, MYOF, RAMP1, MAPK9, NEK7, TNFRSF21, SPON1, RAPGEF4, IQCK, MACIR, PMP22, CRYAB, YWHAZ, CETN3, HTR2A, CAMK4, MTOR, ITM2B, RNF19B, TMEM123, RYR1, CALB2, NPC1, CLTB, PCMT1, PIK3CB, LAMP2, SEMA3B, RIN2, PDLIM3, GNAQ, OGG1, CA4, COL4A5, SPTSSA, SLC14A1, GPRC5B, HEPH, PDLIM5, WWTR1, PITPNA, RAP1B, GAD1, ABCD3, ALDH9A1, VEGFA, CSRP1, TWF1, RIN1, PODXL, BAMBI, FGF13, VAT1, TMT1A, KCNJ9, MFAP3L, KANK1, ZHX2, ANP32B, FGF12, ZNF652, TMED10, ABCG1, H2AC6, RPS6KA3, GFAP, SST, NECTIN3, ICAM2, SLC16A1, GRIA1, GATM, NUTF2, CALM3, ATXN7L3B, PRKCB, SCN2B, TOB1, RGS20, CDK5R1, MT2A, MT1B, MEF2C, TM4SF1, MT1E, FGF1, SFPQ, PHLPP1, TIMM17A, TSC22D4, GNB5, PALLD, YES1, TOPORS, NTRK2, TP53BP2, CCKBR, PANK3, HIF1A, FERMT2, MSN, B3GALNT1, MAT2A, CAV2, ANXA5, LPP, PON2, RBBP4, FGFR2, CORO1A, PLXNC1, ELOVL2, RHOA, MTSS1, KIF1B, ATP5F1A, UBE2M, ETS2, SRSF10, GRIN2A, IL33, CRH, FGFR3, ID4, SERINC5, AHNAK, ACTL6A, CALM1, PLD3, UNG, FXYD1, PAIP2B, YWHAE, OFD1, NDRG1, CALB1, CLDN5, PHF3, WFS1, ACTA1, ATP6V1G2, PPM1E, MAPK1, CLIC4, PCF11, CAMK2A, LTBP1, TOP2B, TLE4, BCL2, PRKCZ, UQCRC1, ZBTB18, RAN, EPM2A, ABI2, RBL2, RAP2A, NT5C2, TGIF1, HSPA13, LRP4, PENK, HBA1, DPYSL3, ITGAV, HCRTR2, MAP1B, PAK1, TCAF1, CEP170, CDC40, KDSR, MAPT, HEBP2, RANBP9, TRIM38, CHSY1, ATP2B2, PICALM, ITPRID2, AZIN1, IQGAP1, ZNF423, SLC17A7, BMP7, ITM2A, PPP1R15A, EFEMP1, GAB2, VCAN, OLIG2, VDAC1, SMC3, APOD, TIPARP, CBS, ATP2A2, GNG11, GABRB3, NAPA, NR1D2, RPS21, ILRUN, MAP2, TST, VAMP3, PPFIA1, POLR1F, AHCYL2, PTP4A2, RGN, TPPP, TGM2, INHBB, TPD52L2, ATP8A1, SYPL1, BCL11A, ITPKA, SSPN, TGFBR2, GORASP2, CALD1, HCCS, MAP2K4, HBB, OGT, CLK1, NFE2L2, ERBB3, DDIT4, VEGFB, NAPG, TASOR, SEPTIN4, DNASE1L1, PARM1, UBE2D1, PLOD2, DDR1, CDH22, CAP2, ACAA2, FRMPD4, CLEC2B, SNAP23, CACNB2, CLASRP, GABRD, ZBTB1, SFRP1, BBOX1, TLN1, RBP4, RAB3A, AHCYL1, NRXN1, PTPRO, SYN2, E2F4, ENSA, CAST, TUBA4A, BRD2, NUDT21, IRF7, ADD3, ZCCHC24

Column: mmc1.xls-AllGenes-Unnamed_1
Caption: Supplementary Table S1Human ageing-related genes identified in each of the 10 relevant publications (separate Excel file)
Genes (508): C11orf24, HIPK2, GGCT, TMCC2, GAA, CLGN, PROM1, SUN2, MTHFD2L, MAPK4, KIF5B, SUPT6H, ATP6V0B, ANP32B, DCAF7, PLPPR4, WBP4, FAN1, GOLGA8H, ITPKA, PDE2A, CDIP1, BICRAL, STAT4, NLGN3, GABRA5, NREP, SMARCC2, SESN1, MAPRE2, KRABD4, HDAC9, BAD, ABI2, PRR5, MSRB2, CEP350, LDB3, LRPAP1, MAPK11, FCER1G, DLGAP4, IL12RB2, PAIP2B, PPP4R4, BBX, PDLIM7, C3, ADCY2, TUBGCP4, ALAD, LPIN1, DKK3, GNA14, CSRP2, BBLN, OGDHL, ST8SIA3, SYT17, ZNF106, CACNG3, MCM7, LPAR1, PLXND1, KMT2A, TULP4, ENAH, GABRA4, RIMBP2, CRYL1, TNNT2, PDE8A, CLU, BTN3A3, EHBP1L1, CEND1, TOX, SMARCA4, CDK5, ADAMTS8, AQP1, KCNIP1, CRH, NPTXR, C4A, H2BC12, PKN1, CXCL12, RGS12, NBPF10, PPP3CB, ITPKB, UPP1, PTPRF, NTRK3, NDUFB8, SYNM, TRIB2, CDK16, SEMA6A, RBBP6, GMPR, HMGCS1, KCNK3, KIF13B, RPS6KA5, BTF3, GRP, EIF5B, LANCL2, MXI1, PLCH2, B3GNT2, KIF21B, NAP1L1, NEK2, BRINP3, MAP7, SPTBN1, POPDC3, EPB41L1, CX3CL1, TPPP3, CASK, STX1A, DYSF, PURA, RFTN1, TGFBI, FSCN1, RGS10, CYRIA, MDN1, KIAA0930, CIT, VEGFB, PTK2B, EPM2AIP1, PTPRR, SYNJ2, PPM1A, RGS6, GRM2, GOLPH3L, CDK11A, THSD7A, UST, ARHGDIB, CACNB2, APLNR, PLAAT4, ZBTB20, KLHL9, EPN3, DGKZ, STAT1, UNC119B, ZNF395, TSPAN8, CYP26B1, DAAM2, PHF11, SLCO3A1, STK17A, SIK3, FN1, WSB2, PDE4A, PLCB1, TMPO, MYO16, CHD8, H2AZ2, MRC1, EDN3, CUX2, AKAP5, R3HDM1, PRKCD, PIEZO2, ERBIN, CYBA, CAMK1, GTPBP1, BZW1, MN1, DBNDD1, ALDH1A3, SERPING1, GNAS, TCAP, ZCCHC24, NHP2, TUBB3, H2BC12L, ARMCX6, WWP1, C2CD2, CAMKV, PIP4K2A, PHIP, NFKBIE, QDPR, GPR17, TUBB, SSH1, TCFL5, CCND2, EXPH5, PDE7B, PPARGC1A, FGF1, TYROBP, DIO2, MPHOSPH10, CPNE6, MGAT4B, HDDC2, PFDN2, MACROD1, COTL1, PLD3, SOX4, PRODH, XAB2, CHI3L1, WNK1, WFS1, MAP4, DUSP14, APIP, CASC3, IDH2, BAZ1B, CALB1, LAPTM4B, KCND3, CSPG5, HTR1E, CTSD, BAIAP3, SPRED2, NECTIN3, CSTB, RPRM, JAM2, MIA3, OSER1, EPB41L2, ESF1, F12, ZDHHC14, FKBP1A, CACNB3, FAM107A, PTHLH, STRN4, RPS27L, SHTN1, PTMA, GPX3, HEBP2, RFC3, CSF1R, B4GALT2, STUM, LARGE1, KBTBD11, TNK2, AKAP1, EML2, SEPTIN4, PTGER4, CDH11, DSTYK, SRD5A1, HSD11B1, ZNF91, RPS6KA2, TFRC, DOK5, PTPRU, SMPD3, KCNS1, USP20, NPPA, PAK6, OLFM1, ITSN2, SLC24A3, RARB, SEPTIN9, TNNI3K, PHYH, MAOB, PDXK, LAMB1, CCP110, ARC, CRTC3, ARPP21, ADGRB2, TCF7, PSMC2, GYG1, MYOT, PFKP, SPECC1L, NEK9, PLPPR2, TRIM2, BRD1, INPP5D, MYO1B, DAB1, ARPP19, IGF1, PTPRA, FRZB, ARL2, CCNG2, USP47, KCNG1, PDYN, ZDHHC3, ARHGEF12, DDN, AGRN, G6PD, SSTR1, CDK18, INVS, MECP2, IRF3, AGAP2, HTR2A, PTPRT, SLC39A8, URGCP, BEAN1, CCDC93, LPL, PAK5, KCTD9, SNX3, POLD3, SPATA2L, PADI2, NCKIPSD, ANO3, KCNQ2, CAMK4, DNAJB5, GOLM1, FAIM2, GRM3, YPEL1, FBXO2, PNOC, DOCK9, FAHD2A, CRMP1, SLC30A3, PRKCB, RPH3A, EHD1, CDH8, ZC2HC1A, CA10, SMAD3, SLIT1, EFS, BCL2, EGR4, RASL10A, KCNH1, DICER1, DYRK2, DNM3, CACNA1G, TRIO, SH3GL1, CD83, ZEB2, PPEF1, ITPRID2, PANK3, DENND2B, COPA, KTN1, ANK1, FGFR1, HTT, GAB2, ARPC5, DFFB, MID1IP1, PTGER3, LYN, GP1BB, CTSB, EFHD2, TNS1, SHISAL1, COL5A2, SYNRG, GFAP, ST8SIA4, CALY, SAP18, TSPAN14, NPAS2, CRHR1, U2AF1, RBBP4, SELENOT, AGFG1, ARHGAP10, PHLDA3, SEL1L3, DGKG, CTIF, TAC3, PPP2R5A, SLC29A1, CXADR, LTBP3, BLCAP, MYBPC1, CA4, SERPINE2, ATN1, ITGB2, ALPL, ANXA4, ST6GAL1, NEBL, KCNF1, YKT6, ASCL1, TP53I11, SH2B2, GNG4, KLHL21, C4B, PKP4, ATP2B2, MAP1S, CCND3, RASGRP1, ADRA2A, STARD13, RASSF2, SLC6A8, SST, CBX5, PAQR6, SLC9A8, TNPO1, LHPP, DDRGK1, TRAPPC12, SLC8A2, AVPI1, NMU, CDK5R2, CYP46A1, NKTR, S100A6, ADRA1D, KCNV1, C1QA, NETO2, HPCA, BCAS1, NUDT4, SEZ6L, MARCHF1, TGFB3, EIF4G1, MOXD1, DIAPH2, SGSH, NSMF, HIP1R, NMT1, SCN3B, LSS, ITGB4, MPZL1, MMD, PSRC1, RIMS1, VAMP1, TPBG, ZBTB16, GDF1, VPS26C, IFT22, FAM131A, RHOQ, GNAL, PLEKHB1, SNAP29, CAMK2G, SEC14L2, SYNE3, PENK

Column: mmc1.xls-AllGenes-Unnamed_2
Caption: Supplementary Table S1Human ageing-related genes identified in each of the 10 relevant publications (separate Excel file)
Genes (275): SOX2, GPX3, PMM1, PFDN5, PABPC4, TSPAN3, HBA1, MEAF6, GYG1, PSMD4, CRIP1, BFSP1, SMPDL3A, SQOR, NRIP1, SRSF9, TMEM131, BFSP2, AREL1, PSMB4, GOLIM4, MYL12A, AP2S1, SMC3, MCM3AP, ANKRD36, MED14, RPL3, PSMB7, LYPD1, DDX17, RPS15, KDM4B, FBXO17, FABP3, HNMT, MRPS15, ECM1, SPTAN1, NSG1, ECSIT, BLVRB, DAB2, SLC2A3, MYG1, RPL27A, OAZ1, CLDN1, RPL29, VEZF1, TP53I3, IFT25, HSPB8, NPEPPS, RPL8, ADRM1, PCTP, EIF4A1, BMP2K, RPL13, C1QBP, PGK1, EIF4G1, CPNE3, EDF1, RPLP0, FAM169A, ADIRF, GAPDH, RPL4, CTNNA2, CAST, FHIT, TRIM38, TUBB, WIZ, CDC42BPA, CRYBB1, MKKS, NID1, NARF, CLCN3, LSM2, KLF1, INHBA, TSR3, LTBP3, TARS1, AZIN1, CRYBB3, HSPB1, PSMB1, CERS2, SMC5, CBR1, TCF4, HSPA1B, GMPR2, TKT, PKM, WDR45, TCAF1, PSAP, PWP1, HADHA, DNAJB6, CRYBA2, TDO2, ATP1B1, SF1, KLC1, NKTR, DNAJC7, TUBB6, UBN1, SFRP1, CTBS, CADM3, FKBP2, ATRX, MPHOSPH8, MFAP2, SCAMP1, SEC11A, TUBGCP3, ANKRD12, CDA, MAP1LC3B, SORD, ITSN1, AHCY, OMD, NASP, OPCML, TMEM50A, HNRNPAB, TRIP6, CCNG1, RACK1, IGFBP3, TMEM38B, SH3BGR, ANKRD36B, PEBP1, FOS, BBX, TTC3, CD24, EEF1D, CRYGB, AP2M1, LGSN, DNAJB1, SLC25A6, SSB, EXOSC7, FBN1, LSM7, TIMM17A, EIF3G, RUVBL2, CYLD, CRYBB2, NDUFA7, PFDN6, FBXL5, CRYGD, YBX3, PEMT, PRMT2, CRYAA, GPR135, RPS9, AUP1, ADD3, CHMP5, SECISBP2L, DNAJB9, GPX2, GRB10, BICD1, PCBP2, GADD45B, RETREG1, EEF2, SELENOW, SOD2, LAMP1, PXDN, CLIC5, HSPA8, MSN, ZNF292, PTN, TULP1, YWHAZ, HARS1, STAU1, RP2, SKIC8, BASP1, LIM2, PPIB, COL4A3, CCND1, NRCAM, SEC13, CRYBA1, MT1M, MT1F, HOPX, CAPNS1, PSMA3, USE1, WASL, SNAPC1, RNF130, EIF3C, GPM6A, ZFP36, RANGRF, FTL, CEP350, CRYBA4, EEF1G, ZNF219, HPD, RPL35, PCBD1, EFCAB14, PSMF1, DEXI, EMP1, ADAMTS5, MARCKS, JAG1, TDRD7, CALM1, MCTS1, ID4, ID2, PLP2, EOLA1, MRPS2, CHN1, TUBB4B, ARCN1, CPB1, CCL2, EIF2B1, TIMM23, HMGCR, PDLIM3, LGALS1, RPS14, SLC9A2, ABI3BP, NELFE, RARB, INPP5K, SLC35E2B, GRN, HSPB2, NPM1, LOXL1, MRPL40, RPL11, BCLAF1, TRA2A, SLC1A4, GADD45A, IMPDH2, POLR2J, MAPRE1, NBN

Column: mmc1.xls-AllGenes-Unnamed_3
Caption: Supplementary Table S1Human ageing-related genes identified in each of the 10 relevant publications (separate Excel file)
Genes (333): KLHL3, USP13, TTC33, ITGAM, ANGPTL3, UPP2, IGK, CTXN3, SEPHS2, FGL1, SORD, COPB2, HMGCS2, NTRK2, ACSM2B, VCAN, CD52, SERPINA3, PRODH2, BAIAP2L2, DOCK8, YWHAZ, GLYAT, ADI1, SPINK1, TRAT1, CGNL1, GAB1, TAGLN, REEP6, ENTPD5, RASD1, ALAD, VDR, MALT1, GADD45B, EPAS1, ALDOC, NPR2, ALPI, ARSL, ESPL1, MOCS3, AZGP1, PLAU, TMEM37, H1-2, RAB29, BKGD, LARP4, PKIB, RNF186, FN1, PPIP5K2, ASS1, FABP1, DRAXIN, RHOT2, PSAT1, TRHDE, SLC23A1, MYO7A, DENND5B, TLN2, MLLT11, ACSM5, CSNK1G3, IVD, PHYH, NFS1, COL3A1, DNAH9, CCL20, HAAO, AIFM1, AFP, CCN1, PIPOX, CMYA5, NCS1, ZFPL1, ISOC2, ABCB1, H2BC5, DNALI1, SLC13A3, FBLN2, DDC, TMT1A, PCYOX1, PGPEP1, PLEC, GSTA3, PAH, CNOT6L, APOM, CA8, GAGE12I, POLR3H, SLC6A12, SERPIND1, MELK, CCNB2, UBALD1, GPA33, SACK1D, TM7SF3, MYC, RNLS, COL4A1, PRLR, JUNB, CES2, PER1, GTPBP4, RPGRIP1L, ZFP36, PCYT1B, ALDH6A1, SLC10A2, TMEM174, FXYD4, DPEP1, SELE, ERBIN, POLR1D, MMP7, ACOX1, SLC39A5, MCEMP1, ETFB, SIK1, NOX4, TM4SF5, BPHL, COX15, NAPSA, TNS4, SHB, ZDHHC9, SLC6A19, VIL1, SLC37A4, EGR1, THY1, ANK2, MAP4K2, KIF13B, ERAP2, GPR137B, RBP5, H6PD, GJB3, DLX4, GLS, HNF4A, DUSP6, DNA2, IRS2, SFRP4, NIN, FCAMR, APOD, SLC28A1, VTN, FBP1, SLC22A2, ETNPPL, SOCS3, QDPR, IER2, PXMP4, SLC31A1, PRG2, ACSM2A, DPYSL3, JCHAIN, TGOLN2, MT1M, DHRS4, MIPEP, MTHFD1, CAV2, ADGRV1, DEFA4, SDSL, RAB11FIP3, FTCD, SLC13A1, BIRC5, EEIG1, BBOX1, AK4, BHMT2, TNC, GDA, MAGEA4, CKAP2, LGALS4, JUN, SGSM3, SLC17A1, SLC5A12, SLC7A7, FGF1, CEACAM5, KRT17, FECH, KLF4, TRDMT1, PCK2, GPD1, ATF3, FOSB, RRAS, PLGLB1, ANKS4B, KYNU, SYBU, HGD, SFXN2, TOX, MYBL2, HP, PRIM1, PANK1, ACSF2, CXCL14, ALDH1L1, CHL1, TPMT, FXYD1, TCN2, SSTR1, SLPI, ATP6V1G3, BARX1, EGF, DAO, SLC17A3, AOX1, ZNF358, PVALB, TREH, HECTD4, CDC25C, CLDN8, AHCY, P4HA2, HADH, FOS, SLC9A2, HNF4G, HPD, ADH6, SIGMAR1, ITK, SH2D1A, USP43, MPC1, TMEM255A, SLC7A9, CTSB, LACTB2, SLC4A4, ZIC3, CDC14B, BAAT, PLN, HPGD, LSM5, ADH4, DIO1, ETNK2, FCER1A, GATM, HAO2, TCIM, ACAT1, PIP5K1B, CALML3, UGT2B17, PHTF2, PLG, SLC67A1, SLC7A8, NRK, THBS1, PTGER3, MAPT, ALDH3A2, TTC38, BHLHE40, PLPPR1, LRP2, RHOB, RIDA, CRHBP, SLC2A5, POSTN, PCK1, ASPDH, GSTT1, WNK1, KCNAB2, SUSD3, TDP2, MCCC2, UGT2B7, SLC22A12, APOC2, HAGH, CAPN3, RHOBTB3, LCN2, DIPK2B, CYP8B1, GRHPR, MLXIPL, APOA2, CHI3L2, AMN, CISH, NUP210, CYP27B1, PKLR, PEPD, ALDH9A1, ALPK2, OAS3, SLC22A11, MIOX, DECR2

Column: mmc1.xls-AllGenes-Unnamed_4
Caption: Supplementary Table S1Human ageing-related genes identified in each of the 10 relevant publications (separate Excel file)
Genes (604): CD38, BCL2A1, TBC1D2B, OXCT1, CRELD2, HLA-DPA1, IL17RA, HLA-DQB1, CRIP1, CTH, SLC1A3, NLRC5, CCM2, IMPACT, RBCK1, CMTM7, A2M, KLF9, CTHRC1, CCND2, ABTB3, ZCCHC7, AEBP1, TMC6, PTPRC, PLOD3, GBP5, RAB8B, ISCA1, SOCS3, LTF, GPX1, FIBIN, SIAH2, RPL10, TPBG, COL8A2, MRC1, NNT, SELPLG, RIGI, PTGER3, WNK1, TNFRSF25, RUBCNL, AMT, LDLRAD3, MYDGF, MALL, LYSMD2, DGKQ, CLIC1, CSF1R, ATP5MC3, NT5E, GNG2, SVBP, IFNAR1, INSL3, CHI3L2, STAB1, USP31, CARHSP1, RIN3, LRPPRC, TSPAN18, AP5Z1, VEGFC, STK10, HIKESHI, DOK3, PIK3CD, MILR1, TRAFD1, MOXD1, SLK, MPC1, MCAM, FDXR, BMP7, AASS, C1R, NEDD4L, ARL4C, RUNX3, UAP1, DEGS1, ABTB2, ARHGAP10, CYBC1, AUTS2, CDH11, GNG7, APRT, OSMR, TYROBP, SULF2, RPL18, SELENBP1, THEMIS2, PGM2L1, SLC16A7, ARHGAP25, TSPAN1, CD69, PPFIA1, RAC2, ARHGAP1, ADISSP, SLC4A1, SHANK2, DCBLD2, IL10RA, CYB5R5, PPP1R14A, WDFY2, C1QA, LY6E, SVEP1, LDHB, FCER1G, CELF2, GASK1B, LARGE2, COX7C, TRIM47, ARFGEF3, MYOF, VIM, ADH5, PGLS, ADCY1, RTN1, ASAP1, RAB4B, FXR1, AMBP, ARHGAP30, NFKBIZ, LAPTM5, PALM, TESC, GFRA1, GNB4, GMNN, TPM3, CMTM3, VASH1, CDH6, MPPED2, MIOS, SKIC8, SLC46A3, GPX8, CASP1, EMP3, HGF, SLC40A1, GGTA1, LPCAT1, PALD1, IRAK2, VOPP1, RGS1, CALHM6, GNAS, CX3CR1, IL17B, IL4I1, RIMOC1, CST6, CALHM2, ADAM8, PREX1, TNFAIP2, LMF2, RFTN1, B4GALNT3, ST8SIA4, ERLIN2, PTPN22, TOR4A, FBXO3, FNBP1, RAB34, HLA-B, RNF166, ARPC1B, CIMAP1B, ANTXR2, SAMD9, TGFBI, PIGR, CORO1C, HLA-DRB3, FSCN1, ADRA2A, CYRIA, AATF, PARVG, COL5A1, IGL, ADGRE2, RHOBTB3, FBXO21, BTN3A3, HLA-A, STAT6, IKZF1, COX7B, ACTN1, TMPRSS4, GAD1, DOCK2, ISLR, BBOF1, ATP5F1A, TXNDC5, DTX3L, COXFA4L3, POU4F3, MORN4, TMPRSS2, CRABP1, CORO7, TSPAN7, SULT1C2, RPL27, PRKAA2, VSIR, GABRP, FNDC5, TAGLN, VCAN, MFGE8, PLPPR1, ITPR3, HDAC6, ZNF253, COL15A1, SCN5A, AMPD3, MTR, DRAM1, RASSF5, MAN2B1, TUBA1A, RAB33A, GZMA, PARP14, RFLNB, RAB31, TRPM6, SSR4, KLHL24, NUDT7, GRN, NUDT4, ZEB2, SEL1L3, NCF1, DPCD, MGAT1, HLA-DRA, ALPK2, SNCA, TBXAS1, PTGR1, TAPBP, NUP62, GPNMB, RPLP2, TBCB, MSR1, NKG7, TKT, COMP, LYZ, TIMP2, FKBP15, PDIA4, PFN1, MARCHF1, C7, NLK, MMP11, SETD7, NUB1, ZNF711, NRXN3, ANXA2, PRICKLE1, P4HB, NR2F1, ESRRG, GOT2, GPR61, MMP7, PSME2, TPD52, TMSB10, IRAK1, PRB1, PELO, EVI2A, DKK3, RPS2, CCR1, NDUFS1, JAZF1, LDLRAP1, SLC18A2, LST1, MTO1, IFITM1, CANX, ITGB2, PCLO, SACK1F, TPSB2, RRP12, VARS1, MVP, HADHB, OAT, KLHL3, FEZ2, CEP70, LAMP1, TRIM22, HLA-DMA, SP2, CHRNA3, LDLRAD4, CCL5, SYNGR2, TAGLN2, NNMT, IKBIP, TMEM43, LOXL1, RHEX, PEBP1, CCL2, SLC12A9, ALOX5, GGT5, STS, CXorf38, FXYD5, CYCS, SRGN, FAS, MTHFD1L, TMEM243, RGS19, APLP2, RPL12, MPEG1, SLAMF8, KXD1, STING1, CXCL16, TYMP, CD14, SAMHD1, LEPROT, PPP1R18, SLC15A3, RGS10, BIRC3, MYO1F, NF1, NAA35, EHBP1L1, UBD, AXL, LTBR, QPCT, FYB1, GIMAP2, PAM, SERPINE2, RPL35, CACNA2D3, CCDC93, TAP1, HCST, PDE3B, RNASE6, RPS19, SPTLC3, PRMT2IP, PXDN, RBMS3, CXCL14, CEP15, TNC, STOML1, C4A, GHR, MAP4, PARP12, PPM1K, TMEM80, RPL35A, SAMD9L, POLR1D, LPL, HLA-C, ARHGAP45, ENOSF1, ZBTB43, SYMPK, RPS10, CORO1A, ACER3, RUNX2, ABCC1, AKNA, ARVCF, VSNL1, KLF8, SPARCL1, NFE2L2, PLEKHO1, SERPING1, PLAAT4, CCND3, FRMD3, TMED3, PSMB10, TM4SF18, TMEM38B, NEBL, KCND3, COL3A1, SHISA5, FMO5, CFB, RAB3GAP1, GABRE, BCKDHB, PPM1M, CHST15, LIG3, VTCN1, DBT, GZMK, CPEB3, CLEC7A, HLA-G, PSMB8, COL1A1, SPON2, SLC22A23, BHLHE41, ARHGEF6, VWCE, FHOD1, KNG1, ANTXR1, KRTCAP2, CXCL1, EGF, IRF9, UBE2D4, IKBKB, FBN1, RPL13A, SCML1, FN1, LY75, TNFRSF11B, NICOL1, CDO1, RTN4, RNF125, RBM14, PCDHA9, SOHLH2, ABCA5, CLDN3, TCF3, RPS27L, FLT3LG, MS4A7, LACC1, MRAS, ZMAT3, TREX1, RPS6KA1, APBB1IP, DPP3, NFIX, IL32, HLA-F, CACNB2, PGGHG, KIAA0930, HTR7, H1-7, PTPN6, GLIPR2, BLOC1S4, GABARAPL1, TOX3, HLA-DRB1, NUAK1, CD1D, YOD1, ISOC1, JCHAIN, SPON1, AK2, MAP3K8, CD53, EML3, GMFG, HLA-DQA1, UBXN1, ARHGDIB, MMUT, ZCCHC24, CLDN8, MS4A6A, CHPF2, LUM, VCAM1, THSD7A, FAXDC2, MICALL2, CXCR4, SLFN11, COL1A2, COL27A1, GRAMD2A, CLEC4A, REEP4, SLC6A6, C1orf216, RPN1, WDR46, JAML, CLEC10A, ERICH3, CCDC88A, HTATIP2, LIX1, ATXN7L3B, GPRASP1, DLAT, PROM1, RAD54L, NLGN4X, ITM2C, DOCK11, C1S, PIK3CG, C1orf226, ASNS, LYN, C1QC, RNF213, SLC25A36, ADGRG1, RARRES1, WFDC2, PHYH, C1QB, ZIM2, DOK1, MYRF, CALU, LASP1, RPS25, CCNB1IP1, FAM153A, TIMP1, ATP8B2, LCP2, TFPI, PRUNE1, PRAG1, TOR1AIP1, RBP1, PTPRE, HCLS1, IRF8, HLA-E, PSMB9, LTB, CLDN1, RPL28, ECI2, ABRACL, CD47, SRR, TPM1, PABPN1, FAU, PPP1R14B, SYTL2, KANK1
